Paper: PMC6491763
Gene lists read by software from the paper's tables and supplementary files (Rummagene). Names were converted to human gene symbols, whatever the organism studied; row order is not kept.

Column: Table_1.DOCX-0-Genes
Caption: ABI Prism 7900 Sequence Detection System. The sequences of the primers were listed in **Table S1**  PCR primer  Click here for additional data file
Genes (5): CCL2, CCL3, CCR5, GAPDH, IL17A
